Paper: PMC8324682
Source: Rummagene, which extracts columns of genes from supplementary tables. Genes are given as human symbols even where the study used another organism, and not in the table's order.

Column: main.nxml--Gene
Caption: understood. As PNPLA3 acts as a lipase intracellularly in hepatocytes and hepatic stellate cells (**Table 1**)  Expression patterns (mRNA and/or protein) and function of genes associated with NAFLD risk. The information is based on the Human Protein Atlas (http://www.proteinatlas.org [145,146]; shown in italics) or the indicated referencesPNPLA3Stellate cells [43]GCKRTM6SF2HSD17B13MBOAT7PPP1R3BIRGMLPIN1
Genes (8): PPP1R3B MBOAT7 TM6SF2 GCKR PNPLA3 HSD17B13 IRGM LPIN1
